Paper: PMC5445404
Gene lists read by software from the paper's tables and supplementary files (Rummagene). Names were converted to human gene symbols, whatever the organism studied; row order is not kept.

Column: 12876_2017_620_MOESM1_ESM.xlsx-Blad1-Additional_file_1_Table_S1_Single_nucleotide_polymorphism_markers_included_in_the_study
Caption: TJ-related genes (F**1**)  Single nucleotide polymorphism markers included in the study. (XLSX 16 kb)
Genes (7): F11R, MAGI1, MAGI2, MAGI3, PARD3, PTEN, TJP1
